Paper: PMC4522394
Source: Rummagene, which extracts columns of genes from supplementary tables. Genes are given as human symbols even where the study used another organism, and not in the table's order.

Column: v1.xml-Table_1-Tissue-Specificity
Genes (61): ABCB1 ALG2 APMAP ATP1B1 ATP1B4 CKAP4 EGFR EMD ERG28 ERGIC1 ERLIN2 FAM3C HVCN1 KLHL31 LBR LEMD2 LEMD3 LPCAT2 LPCAT3 LPGAT1 LRRC8A MCAT MLIP MOSPD3 MYORG NCEH1 NRM OTULINL PLPP7 POPDC2 RGPD5 RHBDD1 RYR1 SARAF SCARA5 SCCPDH SLC38A10 SLC39A14 SLC9A1 SMPD4 SQSTM1 STT3A SUN1 SUN2 SUN3 TAPBPL THEM6 TKFC TM7SF2 TMEM109 TMEM14C TMEM209 TMEM38A TMEM41A TMEM43 TMT1A TMTC3 TMUB1 TOR1AIP2 VMA21 WFS1
